Paper: PMC12582692 (part 1 of 3)
Source: Rummagene, which extracts columns of genes from supplementary tables. Genes are given as human symbols even where the study used another organism, and not in the table's order.

Column: medi-104-e45093-s001.xlsx-Table_S1-Table_S1_Genetic_instruments_of_plasma_proteins_for_MR_analysis
Genes (2073): TAPBP, FKBP4, CCDC80, EPHA1, PFKM, HSPA1B, LECT2, CCL1, PEBP1, SCIN, CD59, BTLA, FCGR3A, LEMD1, KRT5, MST1, PCSK7, GLUL, IFNAR1, ADH5, C9, SPSB1, UNC5C, LRP12, KISS1, LRRC32, S100A7, SERPINI2, FGR, RAP1GDS1, DEFA5, LGALS4, FABP1, SERPINH1, NPPA, CX3CL1, CHAD, CNTN4, ANG, GBP2, ULK3, AGRN, SERPINB8, APP, RPS3, CST6, B4GALT1, SERAC1, LGALS3BP, PLXND1, NAGLU, PYGL, CAT, COL3A1, GSTM3, CD200R1, CHL1, ICOSLG, GNRH2, GLRX, ITPKA, LIMA1, RAB1A, ICAM1, TNF, DKKL1, SCMH1, OSTM1, ICAM4, MAPK8, RTP4, ENTPD1, SEMA4D, C1orf162, STX6, PSME2, MGAT4B, EGFR, CXCL17, CADM1, ANGPT2, CASP3, PPCS, TNFSF4, ANXA9, WFDC1, C1QTNF3, NUDT12, CCL28, F2, FAM20A, APLP2, CAMK2D, TMEM132C, CDNF, MFGE8, VNN2, CFHR3, IGF2R, CD177, CD7, SPOCK3, TPST2, LRP8, PCBD2, GAS6, MBL2, EGFLAM, LAP3, PRKCA, VTA1, MAPRE2, GNAI3, FIS1, TPSAB1, SNCA, SFRP1, UNC5D, RHPN2, CD163, FTCD, CLEC12A, CD247, SFTPD, SMPD1, MRC2, EPYC, TNFRSF18, UBE2E1, PAICS, GJA1, STAT6, TPP1, ADH4, MAP2K3, PDGFRB, PROK1, RAB6B, FASN, IGSF8, NUP210L, GNS, IL2, HPSE, ADAM22, LDHA, SERPINA3, PCOLCE2, LRRC4C, ATRN, NTF3, TBCB, RBBP4, GHR, TPM4, COPS7B, FJX1, CRYGD, TAGLN, POMGNT2, LY9, PGLYRP1, C1QL1, CHST12, LMOD1, CLEC11A, PSG2, SULT1A3, VAT1, NOTCH3, KLKB1, DLK2, TRAPPC3, ARPC1B, GSTP1, GPN1, VTN, CNTN5, NTN4, KLK11, KCNN1, NUDT2, CD209, FCN1, SIGLEC9, ROBO1, HEXB, GCLM, SLC30A3, TIMP4, IL17RC, RACGAP1, GMPR2, BMP7, TPSB2, LILRB3, CGA, NTN1, CR1, LAYN, RPS6KA1, HNRNPR, IMPDH1, CUL9, IQCF3, PARP1, GSN, ECE1, PATE4, AKT2, STC1, AHSG, CD33, ERBB3, RNF13, MYOM2, ITIH3, C3orf18, LEP, ALDH1A1, COL6A1, ENPEP, TLL1, GHDC, SAT2, LDHB, VAMP3, LTA, IDUA, TPST1, POFUT3, SPATA20, ZP4, NRXN3, CD68, LCT, MSMP, KERA, ST6GALNAC6, PIP, PSG9, FRZB, ALAD, DCUN1D5, PFDN2, SULT2A1, ANGPT1, SRA1, CLEC4G, IL17RD, SLITRK1, NQO1, CPA4, RALB, NUP210, UROS, GSTA1, UBASH3B, FETUB, NUDT5, LPO, ST3GAL1, ARL2, SST, MMP1, COMMD1, C1R, ITIH5, NNMT, CLMP, COX7A2L, DGKB, CNN1, TIE1, HDGFL1, CRELD1, CRYBB1, NID1, DPP10, EMC1, POSTN, PLOD2, HAGH, TNFRSF1B, CYB5R1, IL33R, CD164L2, MMP8, RRM2B, C1QTNF1, CASQ1, GRB7, FLT3LG, PRSS8, GLP1R, IGFBP5, TBCE, CCL14, GXYLT1, BCHE, MUC16, DKK3, PRDX1, FUT8, ALDH6A1, ENO2, TGM2, FSTL3, NACA, WFDC5, UBD, PSME1, TNNI2, FCGR2B, SMPDL3A, GRB10, NT5DC3, PPFIA1, CCL22, ASF1A, NUCB1, SEMA5A, AGER, AOC1, BCAM, BRDT, BLVRB, FGL2, DLL1, REG3A, NLGN1, SYTL1, FGFR3, GLIPR1, PKLR, BCL2L10, DCTD, GUCA1A, NAGK, GULP1, IL16, CD244, MMP2, BMP1, CRKL, CCL17, DAG1, CD48, CFL2, CFHR1, PLA2G2D, MMEL1, CPB1, LGMN, SIGLEC6, INSR, EFHD1, MAPK12, QPCTL, GMDS, RELT, SCUBE1, CCT5, INSL3, NT5E, CAPN2, CRHBP, B3GAT3, CDKN2C, NID2, SEMA3E, PDCD1LG2, GALE, CA12, JAG1, APOL3, ACOT13, GBP6, CTRB2, LRRTM4, CELA2A, MMP9, ITIH4, NMT1, PSG5, LEPR, CTSZ, TMEM132A, GZMM, TNR, LYPLAL1, CCDC134, CMPK1, LRRTM2, SPINK7, IL18BP, NOG, BTN3A3, ISLR2, HINT1, ARL1, ITGA2, SLIT2, GCA, TST, ATP2A3, CLEC1B, SERPINB1, CXCL16, TIMP3, DEFB4A, DEFB113, SHH, ALCAM, IL7, RET, SLAMF7, RARRES1, PARVA, NAB1, TRIM3, ADGRF5, ANXA11, PNLIPRP2, SRL, OMG, THYN1, HNRNPH1, TIGIT, FOLH1, MDGA1, EPHA4, LYVE1, MRAS, SNAP29, NRCAM, HMOX1, ANXA4, PCDH9, SHMT1, SMOC1, AMY2B, SH2D1B, H6PD, ASL, TES, BOC, FLRT2, UBE2T, CLN5, ARID1A, CXCL5, ATP1B2, CA8, HBQ1, CTRB1, PPA2, TF, UBLCP1, ACAT1, MRPL21, TGM4, B4GALT3, POLM, SHANK3, VWC2, GRN, ACTN2, CTSE, GDI2, SYT2, OSMR, GC, FLRT1, CPLX1, MMP12, ACAT2, GNPTG, CPM, TREML2, KLB, PDK1, PPP3R1, S100A10, KIR2DL1, MICA, OSBPL9, FAS, DUSP28, PALM, GGH, PPIC, QPCT, POGLUT1, CSF1R, CCL3L1, SPARCL1, P4HB, MTHFD1, SCUBE3, MMP19, RAB17, VWA2, FAM107A, TBX5, KIR2DL4, DHX8, IL11RA, GZMK, APRT, SEMA4A, SEMA3B, MPG, RAET1G, AGFG1, MTHFSD, GMNN, PCNP, SLPI, MMP16, GALNT13, ACP5, XRCC4, CNTN1, ENPP7, JMJD6, FXR1, DTD1, SLC22A16, GRHPR, FCRLB, POFUT1, PELO, SEMA6A, IGLON5, PEX14, RCAN1, CNPY3, CHRDL2, STAMBP, YBX2, SCARF1, TNFSF10, HOPX, APOL1, FOXM1, DCTN2, UROD, DHX58, NCR1, MSMB, PSMD11, NANS, TMEM132D, MINPP1, IGFL3, COL11A2, ISG15, DBI, ALDH3A1, TNFAIP3, PDGFRL, CES1, IVD, TNFRSF8, KIR2DL3, B3GALT1, CTSF, PGD, LILRA6, MLN, SMAD1, DPEP2, MAGI2, LTBP4, LDLRAP1, HEXIM2, TSTD1, FCN2, SIAE, LRPAP1, IDI1, FBP1, SERPINF1, TP53I11, TIMP2, CHFR, IL10RB, ABO, ADAM23, RFK, METAP1, NCF1, PLXNA1, AS3MT, AASDHPPT, SEMA3C, PRSS27, AK4, ITIH2, NDST1, GPD1L, OLA1, PGP, VWF, STAB1, THBS3, MIA, TMEM190, CAPG, ESAM, BCL10, SPON2, ISOC1, UCK2, STAP1, NRP2, CLCA2, BPNT1, IDI2, CBLN4, KLK14, CD200, CDCP1, UGT1A1, VEGFA, MICB, NT5DC4, MMP7, LY75, HMGCS2, RMDN1, MTRF1L, HS3ST3B1, DNAJB11, MFAP2, GLRX2, HPCAL1, COLEC10, TLR1, NT5C3B, TREML1, TFF1, UST, SMYD2, NAP1L4, ST8SIA6, KDR, NEO1, MAPK13, INHBB, DEF6, FGG, DKK4, GNPDA1, PLA2R1, PCSK9, SWAP70, TNFRSF9, ACVR2A, EYS, RPS10, IL18R1, CYB5R2, CDH17, BST1, LACRT, SELL, ALDH3B1, LEAP2, GP1BA, PLA2G2A, OMD, IGFLR1, ENTPD3, WBP2, RARRES2, NTNG1, DNAJB12, ROBO2, CFHR5, IDO1, CLIC5, RFESD, CTSH, XPNPEP1, ADH6, F5, CSF1, SPHK2, DECR2, MANSC1, ALDOC, LCN1, HSPB1, FCER2, RUNX3, EFNB3, SAR1A, CRIPTO, SKIL, HS6ST3, IL22RA2, RNASE3, SH3BP2, SIGLEC8, NCR3, FCN3, PTH1R, MGAT2, ASIP, ASAH2, C2, TFF3, CALCOCO2, CRTAC1, SEMA3G, ROR1, RAB26, APOA4, YWHAB, IFNL3, ACP6, FTL, RGMB, NQO2, IDH1, OLFM1, ANGPTL7, CCL19, TNFRSF1A, ANTXR2, SIRT3, ANKRD27, CALCB, IL27RA, B4GALT7, PZP, PKDCC, CELA3B, BPIFA2, ARFIP1, MATN4, HAMP, CTSG, LRRC52, PDIA5, PRKCSH, ACAP2, IGDCC4, MPO, BPGM, CHST11, PRG3, DBNL, IGFBP1, INPP5B, UTS2, ACAA1, GSTT2B, LYG2, DYNLT1, MMP10, MGAT1, GLT8D1, CCL25, EPHB6, ENDOU, APOC1, SERPINA12, FAM3B, CNTNAP2, CD8B, KIT, CD58, RAB22A, C6, IL36R, TRDMT1, NHEJ1, CHGA, HHLA2, LRRN1, IL1RN, PRTN3, PHPT1, HEXIM1, RAB5A, SEMA7A, FGF2, CD72, TGM3, RPSA, TP53I3, CRISP2, DUT, FGFBP1, CETN3, MAPRE1, CLSTN3, RBM17, PMM1, SPINK6, PTGFRN, DCXR, CKMT2, SDC3, ALDH2, VIM, GFRA2, UGT1A6, PDXK, INHBA, PIANP, COLEC12, MPZ, CBL, LTF, BTD, CXCL10, NEU1, SERPINA10, GLCE, B3GNT2, NTRK3, WNT10A, APOM, MYB, NOTUM, CXCL6, FAHD1, PLXNB2, EMILIN3, IL6R, ANTXR1, KPNA2, WWOX, PLA2G7, PIGR, CNDP1, PGLYRP2, SULT1C2, SOD3, OPTC, NTRK2, FAM171A1, CD47, MAPKAPK2, C1QTNF5, SNX4, TNFRSF11B, ARL3, PLAT, CFB, SH3GLB2, RNASE2, TNFSF12, RNF43, MANSC4, NFKB1, PPIE, PPP1R8, CST1, PSG11, CFI, IL17RA, TSSC4, FOXO3, LANCL1, MGP, NEDD9, C1QC, INTS3, ROS1, FOXJ2, GBP1, KLK3, PSMB9, IGLL1, HSPA13, FSTL1, NT5C3A, TGFBI, GDF2, ANXA1, C1S, LGALS9, EVA1C, CA13, ICAM3, F10, ASRGL1, SPAG11B, PGLS, PCYOX1, IAPP, TFF2, GSS, CACYBP, CD300A, RETN, APOB, A2M, COL1A1, ECI2, GNGT2, GOLM1, TXNDC12, CEACAM8, DNAJB9, EGF, SAA1, LY6G6D, AIF1, RPS7, NRSN1, ANPEP, BACH2, ACYP2, DNAJB14, PLEK, THBS1, PKM, HHIP, PSMA5, SNX7, TLR5, LDHC, PTPN9, LRFN1, FCRL4, FLT4, METTL24, MREG, MDM4, ESD, WNT5A, NMB, ALPG, GALP, ADH1B, FER, PTPRU, C1RL, USP8, RAB31, RNF149, IHH, ARSK, EIF4B, S100A2, SUMF1, TARDBP, THSD1, SERPINA11, LILRA4, SNX8, GPR135, HOMER2, CD46, TIRAP, PSAP, SERPINF2, BPI, CPB2, IGF1R, CD36, CDH5, MTHFD2, ATXN3, CLINT1, PRSS22, CYB5D2, RBP1, CLPSL2, ADH1C, KIRREL2, RTN4IP1, VPS25, A1BG, PEAR1, LEFTY2, TESC, TIMD4, TNFSF8, PGM2, KIAA1549L, FCER1A, ZPLD1, BOLA3, TCN1, UGDH, APOA2, ICAM5, NADK, HGD, CHMP2B, SERPINE2, BTN3A1, CYB5A, CFAP45, PSG7, QSOX2, BCAN, ASPRV1, ACE, MYOM3, GREM2, PDCD6, LMAN2L, TTC9B, HAVCR1, CD69, SLAMF1, CD86, EBI3, RAB4A, C1orf198, MCF2L, MX1, HBZ, LILRB1, SMAP1, STARD5, IL12B, BTG2, MYCT1, MAP3K3, UBE2F, ADI1, CRYZ, GRAMD1C, GAPDH, F13B, SPP1, FBXL4, NFASC, MYSM1, IL1RAP, LINGO1, CD5, FLII, NCAM2, ADIPOQ, TREM1, IL2RA, FCGR3B, DEFB1, DLL4, RPIA, EVA1B, PRSS35, KREMEN1, COLGALT1, TMEFF1, HSPA1L, SAA2, KRT20, IL7R, AGRP, RABIF, ENGASE, PSMD4, ARG1, FUT5, PRSS2, EPHB1, KCNA10, RSPO3, CEL, IFI16, CSK, NPTX2, SIGLEC12, TXNDC5, PSD2, COL2A1, SPINK1, S100A12, EIF2B1, KLK10, SELP, SPINK5, OXSM, SVEP1, CENPW, CXCL9, TXNDC15, PLAU, CCL18, SERPINB4, FAM171A2, LRRC4B, DTD2, IRF2, PYCR2, EPHA10, SERPIND1, RPL12, PNLIPRP1, CASS4, RBBP5, SSR1, COL18A1, A4GNT, ACSF2, SERPINA5, MST1R, STMN1, ART4, EFNA3, IL15RA, TOM1L2, PDE11A, GAL3ST2, ENTPD6, HMBS, ADGRE2, PRKCB, CPXM1, NTRK1, GLB1, RNF24, CRNN, GP6, RPE, HSPA6, CRH, STX7, NMRAL1, NUDCD3, RSPO4, PGM1, NMT2, S100A16, PNPLA2, CSRP3, DKK1, SRI, DHH, CHIT1, IGFBP2, IMPDH2, PDGFRA, FMOD, EIF1AD, FCRL6, B4GALT2, KPNA6, FAM3D, EPHA5, TXLNA, TGFBR2, HS6ST1, TNFSF18, REG1B, GRAP, ADAMTSL1, CACNA2D3, PNP, AZGP1, CILP2, RBM24, PPIG, BMP10, RGS1, KLK12, AFM, PPIH, SERPINB13, ASPH, CCL5, PILRA, PPP1R1A, CBLN1, GLTPD2, RNASE1, FAM171B, GCKR, INHBC, EMC4, KRT1, TXNIP, GAA, LYPD3, CSNK2B, RCN1, MAPKAPK3, HSPA1A, SH3BGRL3, SIGLEC5, SLC26A11, CSF2RB, APOE, S100A11, CPQ, MAX, CBR3, WFIKKN2, NT5C2, MSR1, CHST4, CLEC3B, UBE2C, CLEC4C, ILK, COCH, PNKP, ARL8B, ERAP1, DNAJB1, LRRC3B, ARTN, SNX1, COL28A1, DNAJA4, TMEM132B, GREM1, CINP, TMEM87B, GSTM1, SOD2, RRM1, STIM1, CCL11, ACAN, EDIL3, CYTL1, MLF1, GPC1, SDCBP2, MET, GKN2, COLEC11, LCN2, LMAN2, VEGFC, SCARA5, TSG101, SPACA3, SDF2, LGR4, MATN3, SECTM1, RNASE6, ATF6B, PDGFD, DARS2, ANGPTL1, F7, FAM20B, CHI3L2, CNTFR, HAPLN4, FARS2, FAP, TCEA2, DNER, CFHR4, CPLX2, PLCG1, ENPP5, CA6, VOPP1, FBLN1, APCS, GPT, IL18RAP, AKR1C4, DHPS, S100A4, EFNB2, CXCL12, PSMB4, KLC1, GZMB, NRBP1, PROS1, TFPI, SH3GLB1, RSPO1, NME4, APOA5, PDE5A, CD248, SPINK4, HERPUD2, VASN, SERPING1, CNP, ESM1, SORD, PLAUR, MUSK, JARID2, C5, CRTAM, B3GALT2, FHIT, HGFAC, IL17F, ARSA, CREG1, COMP, LIPN, UAP1, UCMA, IL17B, CHGB, PXDN, MANEA, OLFM2, PTHLH, CD8A, AMBP, HTRA1, BIN1, CKMT1A, CD160, GNLY, GPC5, HAT1, STAT3, GALNT16, REN, PROC, CHRD, FUT9, SDSL, CAMK2B, VIT, PENK, UNC5B, ENPP2, SPARC, CELA1, ANXA2, SERPINB5, TPMT, SCG3, TTL, DES, BCL6, IGFBP6, PPT1, TCL1A, ASGR1, CPN2, CA11, CGB2, KLK7, GLRX3, CD109, TAC1, PTGES2, DNAJC30, RECQL, BOLA1, LILRB4, SIGLEC7, APOF, HRG, GALNT2, NXPH2, DNAJC17, ADM2, CNTN2, CHST15, VCAM1, AK5, LILRB2, ACADSB, SIRPG, SPOCK2, GZMA, PLEKHA7, TMEM9, PDZK1, EIF4G3, DNAJC27, COL10A1, PRCP, PSG3, DPY30, CA10, MUC1, UPP1, FBLN5, CRADD, TINAGL1, MYZAP, HSP90B1, KAZALD1, PRKCI, UXS1, ARHGAP25, S100A6, MANBA, TFPI2, IER3, APOC3, DDX6, BMPER, SORT1, MXRA8, ITIH1, FBL, ACADM, TMEM106A, THBS2, CPZ, NPTXR, RNPC3, TYRO3, CCL7, AP1G2, SSMEM1, ATP1B3, PTGDS, HEBP1, TLR2, ANGPTL4, RNASET2, AKR7A2, AMY1A, DPP7, FOLR3, CRAT, ART3, EPO, A2ML1, JUN, HTN3, EPHA7, SLC5A5, FCRL1, ADAMTS5, IFNLR1, RNPEP, CRP, DNAJC10, RGMA, PPP2R5A, ENO3, FABP2, PRPSAP2, CST7, DTX3L, BDH2, CBR1, IL22, FGFR1, PRND, OGN, TNC, ENG, EPHB2, CST5, TMEM106B, PCSK1, LTA4H, ARF4, SMARCC1, NT5C, HDHD2, JAM3, PPP1R14A, RGS21, PTPRS, CFD, FKBP1B, ODC1, PMEL, C4BPB, ETFA, PMVK, LYZ, LRP10, CXCL8, CD5L, LTAP1, PIM1, GSR, TNXB, HBB, LUM, CREB3L4, THG1L, TGM1, CCS, SPINT2, SELPLG, SMOC2, WNT3A, APOC2, VPS26A, S100A3, FAM151A, TPD52L1, IGFBP4, ZYX, MRC1, ABLIM3, KLK8, TNFSF14, KIAA0040, CTSV, DYRK3, NUDT9, FOLR2, NELL1, NCAN, SPINK2, LRIG1, BID, GSTM4, TPRKB, MAPK3, WIF1, NPL, SEPSECS, FOXG1, NPTX1, CHI3L1, SEMA6C, NIT2, NAPG, GUCA2B, MMP3, PGAM1, EHBP1, OXT, TBC1D5, TNFRSF19, LRRC15, GGPS1, MPPED2, AIF1L, HDHD3, CTSB, SEZ6L, DNAJB4, PYY, OBP2B, COL9A1, CYB561D1, MXRA7, NCR2, SNPH, CD14, TEK, KNG1, A4GALT, REG4, GMPR, DNASE2B, MAN2B2, SAYSD1, CCDC126, ITLN1, CRABP2, IQCF1, S100A14, TNFAIP8, GLO1, PLXNC1, NT5M, CDSN, AGT, ARL14, IGFBP7, DCTPP1, GRAP2, MTHFS, TCP11, TREM2, CTSS, THBS4, ST3GAL6, RAB21, ITPA, LSM4, TOPBP1, MVD, PA2G4, CHST2, IBSP, COLGALT2, LRP11, SERPINA4, G3BP1, IGFALS, TEC, TNFSF13B, MDK, CPOX, SEC22A, PCBD1, RTN4R, BET1L, DDOST, FABP4, IL9, HP, NPNT, SATB2, RGS8, SBDS, SLAMF6, TLR3, BSG, VAV1, ASTL, AGA, REG3G, PPID, TXNL4B, HADH, AMY2A, CLSTN2, RBP5, SPON1, POMGNT1, LCP1, PRLH, SYT11, PROK2, GAS1, IRAK4, PKP2, XXYLT1, PRDM1, CCL16, PSMD9, PIK3CG, EIF1B, FKBP7, ALDH5A1, STX8, HK1, KIAA0319L, SYK, CLK2, BTC, RBP4, FAM162B, PREP, GSTZ1, ITGB5, LBP, HTATIP2, NPDC1, SAA4, SHBG, HGF, MCEMP1, CD1D, NCMAP, ZFAND1, PEF1, IL5RA, DTYMK, AMIGO2, RHOB, LIFR, DMKN, POLR1C, CAST, CST3, NDUFB4, S100A9, TWSG1, PAM, APOH, TAPBPL, CA3, CDKN1B, RGS4, HAPLN1, PECR, ADK, TNFRSF21, IL22RA1, VWA1, DCLK1, TCN2, SERPINA9, CLPS, NDRG3, ARHGEF25, CCL8, AKR1A1, PTPRJ, ANXA7, PSG4, GRB14, KCNAB2, MAP1LC3A, TGFBR3, GFRA1, RAB27A, ENTPD5, ST13, MMP14, CDHR5, NAAA, DHX9, DPEP1, IL25, EVL, RAB3A, ANGPTL3, ABHD10, OAF, IL19, SH3BGRL2, ASPN, MCEE, IGSF3, DNAJC11, UBXN4, FLRT3, ECHS1, REG1A, EPB41, DDT, DAPP1, PDCD6IP, SPHK1, ENPP6, PCDHA4, CST4, GPC6, MTX2, POR, CDON, HYAL1, CHST9, PDGFA, CR2, CD4, LHB, AKR7A3, MYBPC1, PF4V1, SLITRK5, SPINT3, IL1B, PRSS1, LSAMP, PCYOX1L, FAH, PAPPA2, PLA2G12B, HBEGF, GM2A, GNMT, TNFAIP6, APOBEC3G, HTR6, SGK3, SMIM13, SNAPIN, SELE, PLTP, PRSS3, EIF4G2, RGS5, INSRR, FAM177A1, SIRPA, DSCAM, TAGLN2, CSF3R, GABARAPL2, CD55, TMPO, RGS18, GUK1, CD274, SNUPN, FSTL4, LAMC2, CROT, DSC2, PAWR, MGAT4A, PARK7, EPHB4, LGALS2, LGALS3, CCM2, IL2RB, BPHL, CXCL1, ALDOB, RAB5C, KCNMB3, BTNL8, TRIL, MAN1A2, ARHGEF2, COL6A3, PCOLCE, SCGB3A1, CPNE1, KLK6, GATM, RAF1, SRGN, REXO2, B4GALT6, CCT7, TALDO1, BCAT2, IL6ST, ELMO1, PLOD3, C4BPA, CLSTN1, PCDH10, IFIT3, DPT, HABP4, GUSB, WFDC2, CRLF1, ERO1B, ADAMTSL2, GDF15, MAP2K1, SIGLEC1, C1orf115, SPINT1, MAN1C1, SLC35G2, IL1R2, APOA1, PI3, CCL21, CA1, PSAT1, FUT3, LAG3, EDAR, PCSK2, PDE4A, MAPK9, TAX1BP3, FGL1, F11, ZNF175, NTM, NMNAT1, DLG2, GFRAL, HPGDS, PLEKHA1, CFHR2, BPIFB1, WFIKKN1, NPPB, FGFBP3, LZIC, NBL1, SERPINA1, DCP1A, PRSS57, NISCH, PTK7, TNFRSF17, PTGR1, CNRIP1, FCGR2A, NSF, C1orf210, DCUN1D1, CCDC167, PNPO, MMAB, SERPINE1, CCL3, B3GNT8, EFEMP1, FKBP6, SCGN, PNLIP, PLG, TRH, PMM2, KPNA1, LGR5, ANXA5, NSFL1C, MYNN, RIPK2, HNRNPAB, EPHA2, USP21, NPW, SFRP4, PPA1, STAMBPL1, UBXN2B, CXCL11, JTB, ATF6, KL, MGAT4C, RHOC, DDX19B, GLIPR2, BRPF1, QDPR, TG, GPCPD1, CD300C, UBA2, KLK13, FLT1, GNPNAT1, COMT, ROR2, C7, AKR1C3, IFNGR1, HAVCR2, CRISPLD2, RBP7, EFNA5, DECR1, SYNCRIP, ECM1, APOD, IL12RB1, ACBD7, RNF8, GPX7, PSAPL1, OLR1, MYOC, HIBCH, LILRA2, MFAP4, CP, LOXL3, NAGPA, GSTO1, PDCD5, CTSO, OVCA2, PLD3, FCRL3, CSGALNACT2, PHGDH, ADH1A, ERAP2, AP2A2, CHKB, PLCG2, OLFML3, SFTA2, LILRB5, CREBBP, WRNIP1, HSPG2, NME2, ESS2, MFNG, PPIL1, DLL3, NCF2, B3GALT6, PTK2B, RNF146, ARSB, DAPK2, EIF4EBP2, RAD23B, PGF, KPNA4, SIGLEC14, DEFB104A, SDF2L1, XCL1, GORAB, PLA2G2C, MATN2, KYNU, SULT2B1, USP15, SORCS1, NOTCH1, MDGA2, ADH7, BMP8B, PAK4, BRSK2, FN1, COL15A1, ALKBH3, RPA2, CHIA, PLXNA4, C8G, MCL1, PTX3, DLK1, SLITRK6, PLA2G2E, YEATS4, APMAP, POMC, AKR1B1, CTSD, SUMO3, RNASE4, MDH1, CCDC50, AKAP7, PGLYRP3, C1QTNF9, NRP1, TNNT2, ADAMTS13, GSTA4, ACP1, SCARF2, CCL15, HAAO, SEMA4C, BDNF, ADPRH, ALPL, NCAM1, SCO2, KLRB1, SIRPB1, PIAS3, MPZL1, SFTPB, IGFBP3, FBP2, POLI, HSD17B14, CCNH, EGLN1, IL1R1, CST2, CD1A, FAIM, LRP4, HMGA1, C3, NEGR1, LRIG3, SEMA6B, CMBL, PSMB1, OPCML, ACVRL1, ELANE, ATOX1, EXTL2, PTN, CFH, FH, ACY1, MAP2K2, GPNMB, BGLAP, SLITRK3, MAP1LC3B
